Gene lists read by software from the paper's tables and supplementary files (Rummagene). Names were converted to human gene symbols, whatever the organism studied; row order is not kept.

Genes (5): GAPDH, BAK1, AKT1, BCL2L11, BAD
Column: 41467_2025_64042_MOESM1_ESM.pdf-29-Unnamed_4

Genes (13): BIK, BAD, NOXA1, BAK1, MCL1, BAX, BID, BCL2L11, AKT3, BBC3, AKT1, BOK, AKT2
Column: 41467_2025_64042_MOESM1_ESM.pdf-55-Gene_target

Paper: PMC12508096
